Paper: PMC11765793
Source: Rummagene, which extracts columns of genes from supplementary tables. Genes are given as human symbols even where the study used another organism, and not in the table's order.

Column: ijms-26-00625.nxml-Table_1-Indicator
Genes (7): CCL21 CCL5 CCL3 CCL2 CCL28 CCL4 CCL26

Column: ijms-26-00625.nxml-Table_2-Key_TF
Genes (10): STAT3 REL NFKB1 JUN SPI1 STAT6 RELA STAT1 SP1 IRF3

Column: ijms-26-00625.nxml-Table_3-CL_Chemokines
Genes (8): CCL3 CCL4 CCL2 CCL11 CCL26 CCL5 CCL21 CCL28
